Source: Rummagene, which extracts columns of genes from supplementary tables. Genes are given as human symbols even where the study used another organism, and not in the table's order.

Genes (8): GAPDH, GSDMD, IL10, IL18, IL6, MUC2, NLRP3, TJP1
Column: 13568_2026_2112_MOESM1_ESM.pdf-2-Primers

Paper: PMC13812239
